Paper: PMC5884424 (part 1 of 6)
Gene lists read by software from the paper's tables and supplementary files (Rummagene). Names were converted to human gene symbols, whatever the organism studied; row order is not kept.

Column: NIHMS74384-supplement-Supplementary_table_14.xlsx-Sheet1-Supplementary_Table_7
Caption: profiled expression of 96 genes, encoding lineage-affiliated transcriptional regulators, cell surface and lineage-affiliated markers (**Supplementary Table 14**)
Genes (94): POU2AF1 THY1 VWF CXCL16 NFIL3 GATA2 IRF1 RAG1 BCL11A FLT3 GATA1 GATA3 CD3E RUNX3 SOCS3 JARID2 EGR2 CD6 CD7 KIT CST7 EGR1 SETBP1 PRTN3 MYB TBX21 FOSB ID2 GAPDH MZB1 CXCR4 POU2F2 IRF8 ADAM19 TCF4 MME HOXB5 F13A1 HES1 CCR7 CD22 LCK CSF1R IL3RA EPOR IKZF3 ETV5 LEF1 RNASE2 IKZF1 CEBPD ACTB RAG2 PTPRC ZAP70 MAF IL7R B2M CEBPA SEMA4D SELL HOXB3 PBX1 TCF7 ETS1 SPIB MYC ERG PDE9A IFIT2 MGST1 CD34 EBF1 TCF3 CEBPE CD38 MAML2 MPO VPREB1 CSF3R SPI1 MEIS1 NOTCH1 BCL6B BMI1 GPR183 PAX5 CEBPG CD79A GFI1 BTG1 PLAC8 NAB2 NOTCH3

Column: NIHMS74384-supplement-Supplementary_table_9.xlsx-deg_CMP_vs_HSC_up-Unnamed_0
Genes (128): TCF19 PSMD14 TPSD1 S100A4 ZNF367 VDAC1 PUS7 CKAP2L EPX MYBL2 UBR7 MIPEP FANCA MINPP1 SLC43A3 FAM178B EREG TUBA1B MPO MPV17L2 SRA1 MICAL2 MLLT11 CDC6 RHEX VSTM1 KLHL27 SPAG5 KCNH2 DEPDC7 ATP5MC3 SKP2 ADGRG5 TPSB2 XRCC2 GINS2 GPI CDK6 DCTPP1 CLEC12A GATA1 CLSPN ANP32E PLIN2 KIF15 DHRS9 TMX1 PLEK FABP5 MND1 ORC1 KEL MTCH2 HPGDS SYT4 UBE2C CD38 ZWINT POP7 UBL4A NIPSNAP3A CENPU AURKB SMC3 NCAPG2 ITGA2B TRAT1 FBXO7 STAM ZNF730 AIRIM DUSP10 HAUS6 P2RX5 CP XK USP13 MCM6 HMGB2 RAD51AP1 CENPK MAP3K21 STXBP6 HAL CXADR CTNNBL1 SNRPD1 PPAT UHRF1 SERPINB1 ATAD5 RPGRIP1 GLUL ATP5MC1 CNRIP1 HBS1L CPB1 MS4A2 CTPS1 IL2RG TPSAB1 MS4A3 TYMS ZNF487 ASPM ALOX5AP MCM10 DNAJC6 CPA3 PIGW DARS1 ATG4C HDC SLC27A2 PKIG BRI3BP LGALS1 RUVBL1 TRMU PCLAF AMHR2 CDK1 SLC24A3 ANXA1 PUM3 NUSAP1 ZEB2 STT3A

Column: NIHMS74384-supplement-Supplementary_table_9.xlsx-deg_CMP_vs_HSC_up-hgnc_id; NIHMS74384-supplement-Supplementary_table_9.xlsx-deg_CMP_vs_HSC_up-hgnc_symbol
Genes (127): EPX MIPEP KLHL27 GPI VDAC1 CENPU MS4A2 KEL PIGW CPB1 CENPK USP13 SLC24A3 CDC6 NCAPG2 PLIN2 TPSAB1 HDC HAL VSTM1 LGALS1 CDK6 AURKB HBS1L UBE2C GLUL P2RX5 PSMD14 GATA1 SLC27A2 PUM3 STXBP6 SPAG5 CPA3 RPGRIP1 MLLT11 CTPS1 POP7 TMX1 CLSPN CP MPO SERPINB1 DEPDC7 CDK1 ANXA1 MPV17L2 PCLAF SMC3 XK ORC1 RAD51AP1 ZNF487 XRCC2 MYBL2 HAUS6 GINS2 TYMS PPAT ATP5MC3 ITGA2B MND1 ZNF730 SRA1 TRAT1 TPSD1 PKIG PLEK FABP5 CD38 DCTPP1 FBXO7 FAM178B MCM6 KIF15 ZEB2 CKAP2L DNAJC6 MINPP1 IL2RG CLEC12A ATAD5 CTNNBL1 AMHR2 ATG4C PUS7 TCF19 MICAL2 MS4A3 CXADR TUBA1B EREG MTCH2 ZNF367 MCM10 AIRIM UHRF1 DUSP10 ZWINT SKP2 ANP32E ATP5MC1 STT3A ALOX5AP TRMU SNRPD1 KCNH2 HMGB2 ASPM HPGDS RUVBL1 RHEX TPSB2 SYT4 BRI3BP SLC43A3 ADGRG5 S100A4 DHRS9 CNRIP1 STAM UBL4A DARS1 FANCA NIPSNAP3A NUSAP1 UBR7

Column: NIHMS74384-supplement-Supplementary_table_9.xlsx-deg_CMP_vs_MPP_up-Unnamed_0; NIHMS74384-supplement-Supplementary_table_9.xlsx-deg_CMP_vs_MPP_up-hgnc_id; NIHMS74384-supplement-Supplementary_table_9.xlsx-deg_CMP_vs_MPP_up-hgnc_symbol
Genes (39): KIF15 RAD51AP1 TSSC4 GNG2 HDC BAK1 CDK1 TCF19 STIP1 TPSAB1 ASPM BCL2 XPO1 TEX261 MS4A3 CDC6 NUP155 MCM4 TPSD1 MS4A2 TPSB2 HMGB2 TYROBP AMHR2 MCM10 STX18 MPO PCLAF FBXO45 KEL POLE2 CANX RRP9 HSPA5 SMYD2 CACYBP UBE2C UHRF1 EIF3A

Column: NIHMS74384-supplement-Supplementary_table_9.xlsx-deg_CMP_vs_LMPP_up-Unnamed_0; NIHMS74384-supplement-Supplementary_table_9.xlsx-deg_CMP_vs_LMPP_up-hgnc_id; NIHMS74384-supplement-Supplementary_table_9.xlsx-deg_CMP_vs_LMPP_up-hgnc_symbol
Genes (155): HSPA5 CD38 MS4A3 FASTKD2 TCN2 CHD7 KCTD15 CCNB2 SYT4 NCAPG2 TPSB2 AP2B1 KIT DHCR24 ATP6V0A2 KEL RPGRIP1 LDHB CPVL ZBTB16 STRADB NVL TESK2 BEND7 GATA1 ACSM3 ACSM1 CSF2RB MS4A2 NUP155 IPO5 ALDH1B1 ZNF555 POLR1B PLXDC2 EIF2A HBS1L TSN AURKB TLCD3A FBXO7 HLTF MCM10 MPP1 CLU CLSPN MICAL2 PHYH MGST1 HYAL3 PDZD8 STXBP6 DNAJC6 GLYCTK PDIA6 FANCI ZNF184 CASP9 ZCCHC18 HEG1 KCNH2 MND1 KIF2C NOLC1 GCNT4 GPR137B SRPRB HDC CEP97 PHTF1 CARD9 MS4A4E CNRIP1 TRMO CDC45 C1GALT1C1 SVOPL B3GALT2 CD2BP2 UBL4A TMEM94 MAP7D2 EPOR USP13 DARS1 ACADM SLCO4A1 FREM1 AIRIM VMP1 CFH PDLIM1 EPB42 MUC1 EREG CDC6 KIF15 CMPK2 KLHL27 CXADR HNRNPLL BRIP1 ATAD5 CXXC1 TWSG1 FAM178B TPSD1 TPST1 ZEB2 MVB12A UBE2T CENPO ETV5 SERPINB1 PLIN2 TC2N TMPO GOT1 HSPD1 FHL2 TFR2 AMHR2 LYSMD1 HBD DHRS9 ASH2L MCM4 MPO TBL3 PCLAF NARS2 MCM8 MRPS22 INHBA GPR61 MINPP1 CDK1 PNMT TPSAB1 CAPN11 MECOM ZNF234 PUDP VDAC1 UMPS ARV1 CA2 GNL3 PLS3 MACIR ACLY TXNL4B APEX2 H2AC11 RAD51

Column: NIHMS74384-supplement-Supplementary_table_9.xlsx-deg_CMP_vs_MLP_up-Unnamed_0
Genes (465): MOSPD3 KCTD15 PTGS1 MRPS22 INIP CCNB2 MICAL2 HEBP1 ANXA1 PLEKHA8 CPVL CCNE2 METTL25 MTPAP ATP5F1B GATA2 LDHB NUCB2 MSRB3 INO80D ATIC YWHAZ ACSM1 CKAP2L ELOVL1 SH3D19 ARV1 SFXN4 RAB3D COMT ACSS2 FAM171B NASP TOR1AIP2 NT5C3A PTK2 SSR1 RPA3 ABCE1 PSMD12 ARMCX4 FABP5 RAMP1 EIF2A ZNF426 CENPS ZNF451 CHD7 FEZ2 SELL HPS3 CCT3 SPIN4 MEST HSPD1 FBXO7 SMU1 ARCN1 FHL2 PDE6D FAM124B PLAC8 CRYGD FKBP11 ALDH6A1 MYB PPP2R1A CCNDBP1 ABCC4 SLC25A1 DTL CENPU TPMT SRSF6 SLC27A2 ACO1 ARL6 RIPK2 BIRC2 PRKAR2B TMEM163 GYG2 FREM1 TIMELESS MPP1 SRGN WDR41 GINS2 PAICS ALDH1A1 CD55 KNTC1 YWHAE CALCOCO2 CAPN11 DLD CCT2 NIPSNAP3A FUCA2 SLC39A8 FANCG EPHX2 CANX PELO MRPS18A EXOSC3 NAMPT ACADM AEBP2 PCMT1 ZBTB16 ERP44 PFKL BSG EPGN SLC35F2 TFRC CCNG1 CEBPG RAP2B LTA4H GDI2 ACAA2 HSBP1 NMT2 PRKG2 TUBA1B HNRNPA2B1 ECHS1 PPP1CB SNTB1 VWA5A RPRD1A THUMPD1 YES1 PA2G4 TPI1 SEPTIN11 THRB CLSPN PSMD14 BCAT1 TCP1 CSF3R VBP1 RABEPK ZNF418 MCTP2 PHKB HSPA5 FSTL1 TOR1AIP1 MLLT3 ASH2L ACAT2 STRADB RNF168 MTHFD2 IPO5 PBX1 SLC38A5 MS4A4E HMGN4 FBN1 GSTM5 ATXN1 PPA1 ITM2A RAD23B GLO1 DIPK1B PSTPIP2 SLC25A27 TSN DUT NUP188 IDNK NR4A3 FOSL1 STAT5A AREG ATP2B4 CCNH NQO1 TYMS NHSL1 COL4A5 PMS1 TMED2 MORF4L2 NEK3 ZNF410 CENPW STON2 GATA1 CENPH CFH PHGDH PLOD2 MAPRE1 CDCA7L PCLAF SMIM10 GPKOW RAD51AP1 NUP155 NUP58 CACUL1 TBL3 CENPM PRPS2 BRCA2 PCCB PDIA5 TAL1 TENT5A EIF5A2 TARS1 KLF9 PON2 CUEDC2 GNAI3 RTN3 TBK1 MGST1 CHP1 JAK3 CSNK2A2 MRPS9 EIF3M NRSN2 CASP3 EXOSC5 PDHA1 SVOPL SEC22B TMEM106C HBS1L EREG CDKN3 JPT2 CTNNBL1 HPRT1 TPSAB1 DPAGT1 TALDO1 ABHD14A SDCBP NR6A1 PARP1 PPIE ADK SAR1A EPOR PUS7 CPA3 STXBP1 MCM3 EOGT CCT7 HDAC2 KIF2C MPI UCP2 REC8 MSH2 CKS1B ZEB2 PARVB NOG GLUL CRHBP SMARCA1 CASP2 SERPINB1 CD84 HSP90AB1 DNAJC12 NMI BAG2 GALNT14 PRADC1 FAM149B1 KIF15 KCNQ5 MAGED2 NUP98 MND1 RHOBTB1 HPGDS SNAPIN SKAP1 MCM4 GFPT1 PPM1H C2orf66 B3GLCT CXADR VDAC1 VDAC2 DGKE KEL TRH MINPP1 STMN1 PDK1 MIX23 EAF2 BEX3 MS4A2 VMP1 AXL STRN3 SLCO3A1 MYCT1 ELOVL6 PDLIM1 MPHOSPH6 COPS3 TSPYL1 PDGFC NUP93 LANCL2 SORL1 CAPZA1 CDC6 TPSD1 CENPK DRC9 ALCAM KIT B3GNT7 ALDH18A1 MTIF2 TFR2 CDK1 TPST1 LYPLA1 PRKACB SORD TMX1 TPSB2 AHCY HBD ACTB SH3BGRL SRPRB GPI PGK1 NFIA MCM10 PRSS21 ZNF555 IMPA1 METAP1 IKZF2 CNOT9 BZW2 RTF2 BLZF1 CDC7 CHCHD4 NT5DC2 ATP6V0A2 ZNF367 CCT8 SLC39A4 POLR3F AK4 ETAA1 ANP32E TIMMDC1 CST7 PPP1R9A CD69 ALG8 CDCA7 TESPA1 CNRIP1 CEP20 BCL6B GOLM1 FAAP20 PDZD8 CALU RUVBL1 RMND5A MCM2 MPO PKM PIGO STIP1 PIGW FCER1A TCN2 IRAK3 MORN2 RDX SMPDL3B MCM7 SMS PDIA6 SUMO3 MRPL48 BEND7 EGR1 BUB3 STK17B SERPINB6 XRCC6 DHFR DDX5 PSMD11 OGFOD1 DARS1 RIT1 RPUSD2 RPA2 TMED5 ANKRD28 TCF19 ERO1A MS4A3 HDC TMEM123 CXCL3 IMPDH1 SETMAR CERS2 BUB1B TESMIN NME8 ING3 PRPF38A CLEC9A CAT TULP4 FAM81B UBE2C ZNF662 CACYBP STEAP3 SKIL STT3A DDX10 PRDX3 TMEM14C ZNF468 SORBS1 PDIA4 GSTM3 MECOM CEP15 PNRC2 DOCK5 SNX2 PDCD4 LDHA TOPBP1 SRSF1 UBL4A MTRF1L NT5M MTHFD1 CD38

Column: NIHMS74384-supplement-Supplementary_table_9.xlsx-deg_CMP_vs_MLP_up-hgnc_id
Genes (466): ARL6 JAK3 NR4A3 DUT YES1 ZNF468 IMPA1 TPSB2 KCTD15 MRPS9 CDCA7L MTIF2 AREG CXADR CSF3R PHKB RAP2B PPP2R1A AXL FAM124B CANX ACSS2 ANXA1 TARS1 CALU HMGN4 VDAC2 MTRF1L PON2 TPI1 PSMD12 BLZF1 BAG2 MPHOSPH6 NUP98 FBXO7 BCL6B TESMIN DGKE ARV1 CDC6 MS4A4E SKIL SERPINB6 TFR2 HSP90AB1 PDIA6 ABCE1 NUCB2 TMX1 GSTM5 CCT7 IMPDH1 TALDO1 RIPK2 LANCL2 ACAA2 TFRC NR6A1 ALG8 SMU1 GNAI3 CHCHD4 CUEDC2 CNRIP1 HPS3 BRCA2 MTHFD2 EPHX2 SRGN SLC39A8 CCNB2 ACTB MND1 TPSD1 ZNF418 OGFOD1 PLAC8 ATP5F1B DRC9 COMT STRADB DIPK1B PPIE NHSL1 PDHA1 UBE2C HEBP1 FAM171B SUMO3 MORF4L2 SELL SEC22B SOD2 MPO SVOPL ZNF451 SORD TPST1 SAR1A DOCK5 DTL CNOT9 CST7 NASP HBD PA2G4 NUP155 CXCL3 DDX10 CCNE2 ADK METTL25 PPA1 STK17B NEK3 TPSAB1 HDC RTF2 COL4A5 ATIC FREM1 NIPSNAP3A EPOR PRADC1 TSN B3GNT7 TCP1 ERO1A STEAP3 FAAP20 CKAP2L TYMS HSPA5 HPRT1 PUS7 SNTB1 DPAGT1 CAT PSMD11 CCNG1 ANP32E ASH2L SNAPIN FAM149B1 CDCA7 CEBPG ERP44 CALCOCO2 JPT2 ALDH18A1 NQO1 CENPK PIGW CHD7 FKBP11 INO80D TPMT SSR1 STIP1 CCT2 DARS1 CENPW CACUL1 LDHB SRSF1 TMEM163 PKM RIT1 LTA4H KIT TESPA1 RAB3D SMIM10 CRYGD AEBP2 DHFR GATA1 SMPDL3B AHCY MPP1 CCNDBP1 GLO1 ATXN1 ANKRD28 REC8 CDC7 MSH2 GPKOW THUMPD1 SMS EXOSC5 ALCAM MCM4 TIMELESS MYCT1 FSTL1 SERPINB1 BUB3 DNAJC12 HNRNPA2B1 FOSL1 CD38 ZBTB16 RNF168 CFH NUP93 SLCO3A1 PRPS2 PDIA4 SLC25A27 ELOVL1 IRAK3 PCCB HDAC2 PMS1 RMND5A IDNK ACO1 CEP20 SLC25A1 ALDH6A1 MAGED2 EIF2A NFIA PARVB MINPP1 RABEPK CASP3 RPA2 CENPH RAMP1 SMARCA1 MOSPD3 RUVBL1 MLLT3 CPA3 VDAC1 HSBP1 PBX1 PDIA5 MORN2 CCT3 MICAL2 HPGDS STON2 PLOD2 TMED2 MCM3 CRHBP EREG SKAP1 KLF9 YWHAZ KCNQ5 ING3 NUP188 SDCBP RAD51AP1 BEND7 ALDH1A1 PPP1CB MRPL48 TRH PRKG2 NMI C2orf66 PDLIM1 BCAT1 GINS2 FABP5 TBL3 KNTC1 HBS1L FCER1A RPRD1A MAPRE1 PLEKHA8 STT3A CERS2 HSPD1 IPO5 RPA3 PTGS1 ETAA1 WDR41 XRCC6 SORL1 EOGT PDK1 ABHD14A TUBA1B EXOSC3 MIX23 SLC35F2 ZNF555 CENPS GALNT14 RDX MEST ZNF662 MECOM CD84 GPI TMEM14C MSRB3 PRKACB ACSM1 VBP1 PSTPIP2 TBK1 MCM2 TIMMDC1 MTHFD1 ZNF367 PAICS SRPRB SLC38A5 NAMPT MCM7 NT5C3A TOR1AIP2 MGST1 PIGO KIF2C SORBS1 VWA5A POLR3F CHP1 STRN3 SH3D19 PFKL CENPU COPS3 ACAT2 KIF15 NMT2 GYG2 CDKN3 GSTM3 CDK1 TMEM106C DDX5 ACADM BZW2 AK4 PRKAR2B TSPYL1 EGR1 KEL VMP1 EIF5A2 ZEB2 ARMCX4 MYB PHGDH CCT8 FUCA2 STXBP1 MPI FEZ2 TAL1 EPGN GATA2 SH3BGRL FHL2 NRSN2 PPP1R9A PRSS21 STMN1 EAF2 PSMD14 IKZF2 TCN2 NT5M STAT5A ZNF426 FBN1 PTK2 UCP2 PCMT1 TOR1AIP1 PNRC2 BUB1B PDZD8 NT5DC2 RTN3 CPVL BSG ELOVL6 GOLM1 PCLAF GLUL TOPBP1 ITM2A NUP58 PRDX3 BEX3 CKS1B SRSF6 PDCD4 BIRC2 CLEC9A CAPN11 MTPAP NOG CD69 MCTP2 PPM1H CASP2 GDI2 B3GLCT SEPTIN11 ABCC4 CENPM TULP4 ZNF410 CTNNBL1 CAPZA1 SFXN4 LDHA RHOBTB1 CSNK2A2 MRPS22 ECHS1 YWHAE PRPF38A SLC39A4 MS4A2 LYPLA1 TMED5 SLC27A2 CCNH CLSPN ATP6V0A2 UBL4A RPUSD2 DLD PARP1 ARCN1 FAM81B SNX2 THRB CEP15 CACYBP RAD23B INIP EIF3M METAP1 FANCG MRPS18A NME8 PDGFC MS4A3 ATP2B4 TMEM123 MCM10 SETMAR GFPT1 SPIN4 TENT5A PDE6D PELO TCF19 CD55 PGK1

Column: NIHMS74384-supplement-Supplementary_table_9.xlsx-deg_CMP_vs_MLP_up-hgnc_symbol
Genes (463): PRKAR2B AK4 TOPBP1 PSMD14 UBE2C KCTD15 VDAC1 CEBPG ARCN1 CNOT9 ERO1A YWHAE CDC7 MCM2 SUMO3 MGST1 VDAC2 LDHA BIRC2 TMEM14C RAP2B ELOVL1 NOG PPP2R1A CALU ATP6V0A2 ZNF426 NUP98 SKIL CENPH ALDH6A1 MYCT1 AXL PRPF38A ZNF367 ARMCX4 PDGFC NQO1 MEST RDX SMIM10 MPI SPIN4 PPA1 NT5DC2 MYB KIT TULP4 PRSS21 TPMT MTIF2 CCNDBP1 SLC39A4 GALNT14 CDCA7L STMN1 XRCC6 MINPP1 NASP CPVL PSMD11 HDC ZBTB16 PLEKHA8 PRDX3 HEBP1 MLLT3 NHSL1 SAR1A SSR1 LTA4H SMU1 CSF3R CENPK PDK1 DOCK5 IKZF2 ACSM1 NME8 CFH TESMIN ANXA1 CSNK2A2 PDHA1 CDCA7 TIMMDC1 MECOM EIF3M PHGDH MTHFD1 PHKB MOSPD3 NMT2 GOLM1 ZNF451 ACAA2 MCM7 STXBP1 COL4A5 MSRB3 SERPINB6 CUEDC2 SMARCA1 STRADB SLC35F2 KIF15 IPO5 DARS1 ALG8 RMND5A PMS1 PKM TARS1 GLO1 RNF168 BRCA2 CD69 STEAP3 TAL1 CRYGD FSTL1 BLZF1 SDCBP CXCL3 CHP1 SNAPIN FEZ2 ARV1 PAICS TMEM123 CCT2 NR4A3 NIPSNAP3A KNTC1 CASP2 YWHAZ ANP32E SNTB1 AREG PCMT1 ZEB2 GDI2 PDIA6 INO80D SLC38A5 BUB3 FCER1A RTF2 SLC25A27 FAM149B1 TSN PDLIM1 NUP155 BCAT1 BZW2 MSH2 BCL6B PLAC8 AHCY MS4A2 ACADM PPIE PELO CHD7 KEL MORF4L2 ALDH18A1 CANX PLOD2 ALCAM PDIA5 SFXN4 CCT8 ACSS2 IRAK3 SLC39A8 NAMPT SORL1 MTPAP NT5M B3GNT7 SORBS1 NUP188 THRB CD38 MRPS22 TENT5A NUP93 MPO FOSL1 TMED5 RAD51AP1 TESPA1 BSG PDCD4 STT3A REC8 TPI1 CHCHD4 BEX3 PIGW PRKG2 RAB3D CCT3 THUMPD1 EIF5A2 ASH2L COMT DGKE ARL6 RIT1 ZNF410 ATXN1 MRPS18A GNAI3 TUBA1B RPRD1A HBS1L EGR1 FAM81B MRPL48 CCNH SLCO3A1 ABCE1 GYG2 CAT HSP90AB1 CCNB2 BEND7 MS4A4E CLSPN RHOBTB1 CD84 STIP1 BAG2 VWA5A ABCC4 PUS7 TMED2 CALCOCO2 HPS3 ATIC DHFR TMX1 SMS NUCB2 NMI RABEPK TBK1 CNRIP1 CAPZA1 FAAP20 TCN2 TALDO1 FAM124B UBL4A HDAC2 PPP1R9A CCNG1 TPSD1 MCM3 VMP1 MND1 RUVBL1 STAT5A KCNQ5 ERP44 ATP5F1B SORD MTHFD2 NEK3 MCM4 SLC27A2 MCTP2 FKBP11 GSTM5 TPST1 EPGN WDR41 EXOSC5 PIGO CLEC9A FHL2 ZNF418 ADK PTGS1 CACYBP PPP1CB STRN3 HSPD1 TFR2 ZNF555 LANCL2 SLC25A1 COPS3 GPKOW DDX5 SRSF6 HSPA5 TOR1AIP1 TIMELESS TOR1AIP2 CENPM FUCA2 GFPT1 SELL SH3BGRL MORN2 ECHS1 MPHOSPH6 SERPINB1 INIP ACTB ABHD14A METAP1 EIF2A METTL25 EXOSC3 GATA1 PSTPIP2 EREG FREM1 NT5C3A NR6A1 CPA3 KLF9 B3GLCT TFRC PDIA4 SKAP1 CACUL1 GPI RAMP1 PRADC1 CTNNBL1 NFIA PRPS2 CKAP2L GATA2 IDNK ELOVL6 MRPS9 SNX2 TYMS NUP58 CERS2 SRGN HBD PDZD8 RPA2 DDX10 TPSB2 HSBP1 GSTM3 ZNF662 SMPDL3B PDE6D MAGED2 UCP2 RIPK2 PARP1 CST7 SH3D19 HPRT1 SRPRB EOGT TCF19 PGK1 TBL3 ACO1 FBN1 MTRF1L PARVB MAPRE1 MS4A3 PBX1 PTK2 EPOR CD55 DUT CEP15 PFKL SRSF1 RPUSD2 DPAGT1 MIX23 DRC9 HMGN4 CAPN11 MPP1 TCP1 ATP2B4 CDK1 FABP5 CXADR TMEM106C PSMD12 DIPK1B RAD23B CDKN3 PCLAF ZNF468 GLUL LYPLA1 POLR3F STON2 ACAT2 KIF2C NRSN2 CASP3 CCNE2 AEBP2 PNRC2 JAK3 EAF2 CEP20 SOD2 TSPYL1 TRH ING3 MICAL2 CENPU BUB1B IMPDH1 PA2G4 FANCG MCM10 RTN3 PRKACB HPGDS LDHB CRHBP TMEM163 ANKRD28 DLD GINS2 IMPA1 FAM171B PCCB SETMAR FBXO7 ITM2A HNRNPA2B1 EPHX2 OGFOD1 SEC22B DTL ETAA1 SVOPL CDC6 TPSAB1 C2orf66 RPA3 PON2 CKS1B PPM1H DNAJC12 CCT7 CENPW STK17B ALDH1A1 VBP1 YES1

Column: NIHMS74384-supplement-Supplementary_table_9.xlsx-deg_CMP_vs_GMP_up-Unnamed_0; NIHMS74384-supplement-Supplementary_table_9.xlsx-deg_CMP_vs_GMP_up-hgnc_id; NIHMS74384-supplement-Supplementary_table_9.xlsx-deg_CMP_vs_GMP_up-hgnc_symbol
Genes (24): DHRS9 FAM178B KLHL27 CDK1 AOAH FREM1 EVA1C CRHBP GDPD1 BEND7 PDZD8 AMHR2 KEL GATA1 MLLT3 ZMYND8 HBD MYH10 SGIP1 STXBP6 CXADR ZNF334 EPOR MEIS1

Column: NIHMS74384-supplement-Supplementary_table_9.xlsx-deg_CMP_vs_MEP_up-Unnamed_0; NIHMS74384-supplement-Supplementary_table_9.xlsx-deg_CMP_vs_MEP_up-hgnc_id; NIHMS74384-supplement-Supplementary_table_9.xlsx-deg_CMP_vs_MEP_up-hgnc_symbol
Genes (48): PROM1 TNFAIP2 SPINK2 TTC9 ATP8B4 CD52 NLRP1 IRF8 TRIM22 SPNS3 CYRIA SELL DUSP6 MZB1 FOS ARL4C LAPTM5 HLF PDE1A CXCR4 TAOK3 CRIM1 ST3GAL6 CSF3R HHEX VSIR PDE4B MPO GBP2 AREG FOSL2 ADAM28 SORL1 CP SYT1 BHLHE40 SDK2 SPTBN1 ID2 HOPX MAP3K8 MTMR6 PRSS2 SETBP1 CD99 EPX HBEGF GNA13

Column: NIHMS74384-supplement-Supplementary_table_10.xlsx-deg_GMP_vs_HSC_up-Unnamed_0; NIHMS74384-supplement-Supplementary_table_10.xlsx-deg_GMP_vs_HSC_up-hgnc_id; NIHMS74384-supplement-Supplementary_table_10.xlsx-deg_GMP_vs_HSC_up-hgnc_symbol
Genes (126): TPSB2 ATP5MF SCCPDH SDC4 SMC3 ELANE UBR7 CD38 DEPDC7 DHX9 RMI2 UHRF1 SNRNP25 PAK1 KIF15 MIPEP MED13L ABCF2 MS4A2 RNASE2 VPREB1 CD99 OSBPL9 CDC6 PUM3 GLUL LDHA TCF19 ANXA1 PRTN3 TMBIM6 SRA1 MYBL2 CP LGALS1 ADK DENND1B SMIM24 NIPSNAP3A TMT1B SKA3 CLEC12A SNRPD1 HPGDS HAL POP7 FABP5 VPS26C LCP1 RHEX SPAG5 CENPK PLEK DUSP10 LEF1 LAT2 TMX1 STMN1 TRAT1 RAD51AP1 TPSD1 ASPM DARS1 HMGN2 F13A1 TTK HDC MCM6 IL2RG PAG1 TPSAB1 USP13 UBE2N UBL4A CDK6 MS4A3 LRPPRC CFL1 ADA RUVBL1 BRIP1 ATP5MC1 SLC27A2 NCAPG2 NCOA4 CD96 DBR1 NIBAN1 PCLAF SHCBP1 SSH2 ATP5MC3 ACY3 TMIGD2 HGF EPX PLD1 HMGB2 SLC2A5 RPF2 GINS2 MCM5 HAUS6 ZNF487 ZNF714 ADGRG5 MPO GAPDH NUCB2 PRKDC AURKB SERPINB1 PLP2 FANCA ADGRE5 CLSPN VDAC1 ZWINT CCT2 ATOX1 BRI3BP JPT1 GPI TYROBP CALR CPA3

Column: NIHMS74384-supplement-Supplementary_table_10.xlsx-deg_GMP_vs_MPP_up-Unnamed_0; NIHMS74384-supplement-Supplementary_table_10.xlsx-deg_GMP_vs_MPP_up-hgnc_id; NIHMS74384-supplement-Supplementary_table_10.xlsx-deg_GMP_vs_MPP_up-hgnc_symbol
Genes (62): SMYD2 HSH2D MPO BAK1 CLEC12A PCLAF HMGN2 HSP90B1 RRP9 MAP3K8 ADGRG5 EIF3A TYROBP STIP1 PCDH12 BAHCC1 CCNE2 HAL CALR ERAP2 ASPM CTSG NAA25 CANX POLE2 VPREB1 SPNS3 GNG2 NUCB2 UHRF1 RPAP3 TPSB2 MCM4 PRKCB NIBAN1 FBXO45 DOCK1 ZNF430 ACY3 IFT81 PLD1 RAD51AP1 DUSP10 TM7SF3 IL2RG SLC30A1 TCF19 KIF15 CACYBP MUC1 MS4A2 HMGB2 LILRA2 RNASE2 LRPPRC LCP1 BCL2 MASTL TEX261 PYGL MCM10 MS4A3

Column: NIHMS74384-supplement-Supplementary_table_10.xlsx-deg_GMP_vs_LMPP_up-Unnamed_0; NIHMS74384-supplement-Supplementary_table_10.xlsx-deg_GMP_vs_LMPP_up-hgnc_id; NIHMS74384-supplement-Supplementary_table_10.xlsx-deg_GMP_vs_LMPP_up-hgnc_symbol
Genes (91): GHITM CDC45 GPI MS4A3 GPR137B NARS2 LYSMD1 MECR EIF2A CLSPN MPO DHX9 C1GALT1C1 MGST1 FANCI ANKRD28 USP13 CPVL SLCO4A1 HSPD1 MUC1 ETV5 NCAPG2 EREG GLYCTK VDAC1 GPR183 TMPO VPREB1 TPSB2 BRIP1 RNASE2 CMPK2 TCF12 MS4A2 STRADB CRACD HYAL3 CDC6 NIBAN1 LDHA PLS3 ACADM PCLAF KIT CD38 F13A1 RMI2 NUCB2 TMEM94 LNPEP CCNB2 TPSD1 FASTKD2 ZNF26 TPSAB1 CALCOCO2 SERPINB1 MRPS22 ALDH4A1 PRTN3 ARV1 MACIR UMPS TBL3 LRPPRC APPL1 CA2 IPO5 DARS1 GOT1 MCM10 GSTZ1 CXXC1 KCNN4 G6PC3 SINHCAF SHCBP1 TRMO AP2B1 VMP1 INHBA NASP ELANE APLP2 AIRIM MCM4 DEPDC7 CTSG NOLC1 TC2N

Column: NIHMS74384-supplement-Supplementary_table_10.xlsx-deg_GMP_vs_MLP_up-Unnamed_0
Genes (411): COPS5 MSRB3 PPP1CC ELOVL1 NBR1 NDUFAB1 PLOD2 ALDH6A1 MOB1A PARP1 COPS3 AXL METAP1 NT5DC1 BCAT1 SELL CDCA7L ZNF451 MGST1 TPSB2 UBA6 BCL6B DHFR MS4A3 NFIC MCM6 PGK1 KLHL5 MCM10 FAM76A CCT8 SRGN CENPW MCM2 FUCA2 NQO1 PSMD14 ANXA1 EXOSC3 MMGT1 DYNC2LI1 VDAC1 ALDH18A1 CCT2 GFPT1 MIDEAS SUMO3 CD96 MCTP2 ABCE1 PPP1CB CALU COMT ATP5F1B MRPL3 ST3GAL6 VPREB1 EGR1 METTL1 CACYBP SMARCA1 FEZ2 HNRNPU CAT BLZF1 PRSS21 CPVL ELANE MCTP1 ATIC UGGT2 MORN2 ABHD14A HSBP1 EPRS1 LCP1 PGM2 BLTP3B ACTB DOCK5 SLCO3A1 LDHA TPSD1 BZW2 FABP5 ALG8 CTNNAL1 STT3A OAT EOGT METTL25 RAB3D INIP TRAM1 ACAT1 PHGDH AHCY HPS3 DENND1B CSNK2A2 REXO5 TM7SF3 CLEC9A ARCN1 SEC22B UCK2 COQ3 CAPZA1 DPYSL2 PTK2 MAP3K8 FKBP11 SORD WDR41 EVI2B TMED2 ERO1A TMEM163 LATS2 ACADM PJA1 MIX23 ACAA2 NIPSNAP3A TEX9 STRADB FNDC3B CCNDBP1 TOR1AIP1 UBE2J1 PLOD1 SLC39A6 MT2A SLC35F2 PRPS2 TRH PLD1 KLRG1 SDCBP SFXN4 TMEM33 CENPK BRIP1 SLC25A1 HSPA5 CDCA7 BUB1B GAPDH ANXA7 PHKB ASB9 BZW1 SMPDL3B NASP TAPT1 RNASE2 XRCC6 POLR3F HBS1L CANX ANKRD28 MTPAP ARL8B CASP2 SNAPIN BLTP3A ADK CST7 TMEM230 VLDLR FRA10AC1 PAFAH1B2 ZNF426 NR6A1 TPI1 DENND10 BRCA2 TMX1 TPSAB1 MSN UHRF1 PPM1H CENPH BTF3L4 PDCD4 RHOBTB1 CASP6 SINHCAF GALNT14 LTA4H MS4A2 NT5DC2 VWA5A LRPPRC GPN1 CERS2 SEPTIN7 CENPS MCM4 FSTL1 SORL1 GNG5 SRP72 ABRACL PRDX3 SKAP2 LSM5 EPGN TESMIN MRPS22 MPO EXOSC5 RABEPK SNRPD3 MTHFD2 IMPDH1 DPAGT1 PDIA6 YWHAE FTCDNL1 KIT PAICS GMPR TPM3 HNRNPK PDK1 ADH5 IRAK3 IDNK ZNF410 TNFSF13B GSTM5 PCLAF CDKN3 ERLIN1 ANP32E HSPD1 ZNF300 YES1 GANAB TRAM2 LIPA EFTUD2 FANCG PPA1 OGFRL1 MEST FAM171B SNTB1 RABL3 TYMS NEK3 BEX3 ERP44 DUT CPA3 SKIL RUVBL1 HMGN4 VMP1 USO1 PDIA4 VIM RPA1 IPO5 MPI MCM7 SLC29A2 SLC38A5 NRSN2 PFKL RMND5A GHITM TUBA1B GLRX3 DEPDC7 CNRIP1 KCNQ5 B3GLCT NMI TOP2B RIT1 GPI TARS1 SMIM10 CSF3R CLGN HTATSF1 FOSL1 DLD NUCB2 MRPS9 JPT2 ITM2A NAMPT MTIF2 FARSB MCM3 PSMD12 ZW10 CCNE2 KNTC1 UBA5 OGFOD1 ARV1 SMU1 DDX10 CCNG1 NOG MAK16 MTMR6 STXBP3 CNOT9 CENPM TMEM123 C8orf88 PRKAR2B ZEB2 IPO11 RDX ALCAM SLC9D1 DARS1 B3GNT7 NUP188 HEBP1 TFRC APOOL TMBIM6 SRPRB MAPK1IP1L EIF2A CEP20 ATXN1 SERPINB1 DTL SHCBP1 MYB AK2 PGAM1 HSP90AA1 PON2 IGLL1 SKAP1 SETMAR GNAI3 STMN1 GLO1 MLLT3 PKM EAF2 TMEM106B DGKE NNT APPL1 TBK1 MTHFD1 ETAA1 LDHB PTPN11 HPRT1 SPCS2 RPUSD2 PLAC8 ASH2L MIMS2 CALCOCO2 CCDC181 TENT5A SLC39A8 UCP2 ACO1 MECR MAPRE1 TRIM59 JAK3 TFEC CCND2 PLEKHA3 EREG CCNH IARS2 AP3S1 RAB7A NUP155 TBL3 VPS35 CD38 GNB4 CLSPN PLEK NUP93 CRYGD HNRNPA2B1 AREG LYPLA1 DHRS7 RAD23B TMEM14C SNX2 IGFBP7 CNBP DRAM1 DRC8 PDE6D AEBP2 MAP7D3 AK4 PELO AP2B1 SMS

Column: NIHMS74384-supplement-Supplementary_table_10.xlsx-deg_GMP_vs_MLP_up-hgnc_id
Genes (410): HPS3 UBA6 FNDC3B DRAM1 CCND2 DOCK5 CDKN3 ARL8B DHRS7 PHGDH PRDX3 RUVBL1 NQO1 LSM5 ACAA2 SPCS2 GPI GNB4 METTL25 PON2 BCAT1 RHOBTB1 SMPDL3B KLRG1 OGFRL1 NUP155 MAP3K8 MCTP2 CENPK DDX10 SORL1 BCL6B RDX FKBP11 ABHD14A B3GLCT IGLL1 MEST PHKB ABRACL SLCO3A1 TRAM1 MRPL3 SDCBP B3GNT7 IMPDH1 JPT2 MS4A3 UBE2J1 OAT FEZ2 TMEM123 MT2A ADH5 SLC35F2 CST7 VIM SRP72 TESMIN SRGN NMI PAICS CCNG1 ST3GAL6 EPGN SMIM10 CALCOCO2 PPM1H MCM10 CANX RAB7A CDCA7L DRC8 CENPS HPRT1 ZNF300 SFXN4 MCTP1 MTHFD1 ATIC XRCC6 AHCY IRAK3 CLGN KIT FTCDNL1 PPP1CC ACO1 UHRF1 DHFR SLC39A6 COQ3 ZNF410 GAPDH ACTB FSTL1 ANXA7 ITM2A FABP5 FANCG AEBP2 GFPT1 HMGN4 NDUFAB1 GNAI3 METTL1 MIDEAS INIP EIF2A CRYGD RABEPK NASP TMEM14C CDCA7 AREG CCNE2 METAP1 SKIL CCDC181 DUT FRA10AC1 MAP7D3 RNASE2 VMP1 LCP1 TRAM2 PLEKHA3 GALNT14 PPA1 NR6A1 TNFSF13B ZNF426 DENND1B SMU1 MMGT1 COMT DEPDC7 ZNF451 SINHCAF TENT5A MTIF2 MCM7 ABCE1 TUBA1B DTL TFRC FOSL1 AK2 CNOT9 FUCA2 TM7SF3 MCM4 WDR41 NRSN2 VLDLR UBA5 MCM2 NT5DC1 AXL BLTP3A NUP93 PLOD2 ASH2L ETAA1 HSPD1 EXOSC3 LRPPRC NUP188 SNTB1 CNBP CACYBP LATS2 LIPA SERPINB1 MAPK1IP1L MPI TPI1 ATXN1 NEK3 RAB3D FAM171B RABL3 CENPH BZW2 BZW1 BEX3 ANP32E MAK16 CASP6 SNX2 PRSS21 GHITM CASP2 HEBP1 KNTC1 TPSD1 MRPS22 PCLAF MPO NT5DC2 POLR3F GPN1 TMEM33 RIT1 CENPM STRADB NUCB2 IGFBP7 DYNC2LI1 DARS1 CD96 SKAP1 ADK NNT SNRPD3 ERO1A SELL TOR1AIP1 ANKRD28 VDAC1 CCNH SLC29A2 CAPZA1 MTMR6 SEPTIN7 EOGT ASB9 YWHAE CLSPN ARV1 CCT2 RAD23B TAPT1 YES1 HNRNPU PLOD1 PSMD14 TBL3 SORD GMPR EPRS1 BLTP3B CTNNAL1 KLHL5 ZEB2 CERS2 APPL1 AP2B1 PDCD4 PDIA4 PLAC8 SLC25A1 TYMS CPVL NAMPT PGAM1 NBR1 DGKE PGK1 IPO5 PPP1CB DENND10 DPYSL2 NOG ERP44 SLC38A5 TRIM59 TRH ALDH18A1 EXOSC5 GANAB MCM6 MSN TMBIM6 MOB1A RPA1 RMND5A CALU EVI2B UCP2 IDNK PELO PARP1 PLEK EGR1 PSMD12 BUB1B BTF3L4 CENPW EAF2 SLC39A8 RPUSD2 HBS1L ACAT1 SKAP2 HSP90AA1 C8orf88 GLRX3 MECR MSRB3 LDHB CEP20 ALG8 PGM2 CCT8 ANXA1 PDIA6 PTPN11 MCM3 UCK2 HNRNPA2B1 PKM CNRIP1 LTA4H DPAGT1 GLO1 USO1 COPS5 PAFAH1B2 STXBP3 PJA1 OGFOD1 TPSB2 HTATSF1 CSNK2A2 CCNDBP1 DLD GNG5 SETMAR PFKL FAM76A IPO11 SLC9D1 MYB PRKAR2B HSBP1 TEX9 TBK1 ALDH6A1 ATP5F1B BRIP1 CPA3 KCNQ5 EREG BLZF1 IARS2 ZW10 ARCN1 CAT VPS35 HSPA5 BRCA2 CLEC9A ELOVL1 NFIC STMN1 TMEM163 CSF3R PTK2 LDHA TMX1 APOOL PDE6D MRPS9 ACADM ALCAM ERLIN1 NIPSNAP3A AP3S1 TPM3 MAPRE1 SUMO3 JAK3 SEC22B MIX23 MIMS2 GSTM5 SRPRB MTPAP TMEM230 PDK1 PRPS2 MTHFD2 AK4 TMEM106B SMS SHCBP1 TMED2 MS4A2 MLLT3 MORN2 UGGT2 VPREB1 ELANE LYPLA1 MGST1 VWA5A HNRNPK CD38 TFEC TOP2B EFTUD2 STT3A TARS1 SNAPIN PLD1 FARSB SMARCA1 COPS3 TPSAB1

Column: NIHMS74384-supplement-Supplementary_table_10.xlsx-deg_GMP_vs_MLP_up-hgnc_symbol
Genes (407): VPS35 SRPRB UBE2J1 MS4A2 TRH FABP5 ERLIN1 SMARCA1 ABRACL ANP32E LDHA BCL6B CCND2 CCT2 SETMAR BZW2 PLD1 PTPN11 CCNE2 MCM7 BRIP1 ABCE1 BTF3L4 DOCK5 GFPT1 PDIA4 MLLT3 FRA10AC1 TOR1AIP1 RAD23B ATIC CAT PLEKHA3 DRC8 UGGT2 MGST1 ACAA2 SMIM10 UHRF1 PGK1 B3GNT7 TOP2B TMEM163 KIT SORL1 LSM5 OAT TEX9 IARS2 MCTP1 EIF2A TMEM106B TARS1 PDE6D NASP DYNC2LI1 B3GLCT MMGT1 IPO5 MCM6 CLEC9A TBL3 MPI VLDLR MCM4 BRCA2 MIX23 RAB7A BZW1 NUCB2 ZNF426 SUMO3 TMEM14C ANXA1 C8orf88 ACTB ETAA1 NT5DC1 MRPS9 LCP1 CCNG1 FKBP11 ELOVL1 FEZ2 CSNK2A2 AK2 CST7 TMED2 HBS1L CCT8 VWA5A MS4A3 MAP3K8 MORN2 FUCA2 PAICS TPSB2 COMT HNRNPA2B1 EFTUD2 PRDX3 HMGN4 APPL1 TFEC ADK CDCA7L NRSN2 PLOD2 RPA1 CCNH STXBP3 STMN1 CPVL NUP155 RABL3 UCK2 MCM3 SNX2 GHITM KLRG1 ADH5 DHFR FAM76A RNASE2 WDR41 PSMD12 ST3GAL6 AK4 ZNF300 CLGN YWHAE HNRNPU CENPW MYB STT3A SNTB1 PON2 MIMS2 NUP188 MTPAP GMPR UCP2 IPO11 TBK1 TPSAB1 CTNNAL1 METTL1 EGR1 LTA4H ANKRD28 SLC39A6 GALNT14 AREG RABEPK SHCBP1 COPS3 METAP1 SMU1 PTK2 FOSL1 MPO ALDH18A1 IGLL1 HTATSF1 COPS5 GSTM5 DPAGT1 EXOSC3 BLTP3A BEX3 MRPS22 PLOD1 COQ3 ATXN1 ZW10 SPCS2 PPM1H PPA1 CALCOCO2 RAB3D TRAM1 PDCD4 SKIL EOGT RMND5A ARL8B MAPRE1 MSN ACO1 GAPDH MCM10 SERPINB1 BCAT1 SLC39A8 UBA5 NIPSNAP3A MEST SNRPD3 MAK16 UBA6 POLR3F EPGN CNOT9 SRGN PRSS21 SELL CEP20 ABHD14A KNTC1 TPI1 EREG TMX1 DPYSL2 ZNF410 SLC35F2 CANX GNB4 DENND10 OGFOD1 CPA3 AXL ZNF451 TRAM2 KCNQ5 NFIC ARCN1 JAK3 MSRB3 MCM2 TAPT1 DRAM1 SRP72 TPM3 IDNK CENPM MTIF2 CENPH NQO1 FTCDNL1 SEC22B GLO1 PRPS2 CD96 HNRNPK DEPDC7 NR6A1 ACAT1 KLHL5 RDX IMPDH1 TUBA1B XRCC6 MIDEAS DDX10 GPN1 ERP44 FAM171B PJA1 HPS3 CERS2 YES1 LDHB IGFBP7 METTL25 RPUSD2 HSBP1 NDUFAB1 USO1 HSP90AA1 MTHFD2 AP2B1 RIT1 PELO AP3S1 MTMR6 NOG PAFAH1B2 RHOBTB1 DUT PHKB TESMIN ALCAM BLTP3B CDCA7 NBR1 SKAP1 CALU ERO1A CASP2 CCNDBP1 EPRS1 PFKL PLAC8 CLSPN VIM VDAC1 GPI SLC25A1 ITM2A SKAP2 CNRIP1 SORD SDCBP CCDC181 TFRC SLCO3A1 TMEM123 ZEB2 CASP6 NMI SNAPIN VMP1 FANCG TMEM230 PARP1 PGM2 LYPLA1 TM7SF3 FARSB TYMS CRYGD SLC38A5 VPREB1 CACYBP RUVBL1 NUP93 HPRT1 NT5DC2 SMPDL3B MOB1A MAP7D3 STRADB HSPD1 PPP1CB PLEK PCLAF TRIM59 ELANE SFXN4 CDKN3 NAMPT DARS1 ALG8 CSF3R OGFRL1 ASB9 DTL PDK1 DLD CNBP TPSD1 FNDC3B CD38 TENT5A BLZF1 LATS2 NNT PHGDH LRPPRC GANAB SINHCAF EVI2B APOOL MECR MTHFD1 AHCY SMS SLC9D1 GNAI3 MT2A FSTL1 DHRS7 MCTP2 TMEM33 PPP1CC PRKAR2B CENPK PDIA6 MAPK1IP1L INIP DENND1B TNFSF13B GLRX3 CAPZA1 GNG5 ANXA7 PSMD14 HEBP1 EXOSC5 IRAK3 HSPA5 ATP5F1B LIPA BUB1B ALDH6A1 ASH2L TMBIM6 DGKE NEK3 ACADM ARV1 MRPL3 AEBP2 PKM EAF2 SLC29A2 PGAM1

Column: NIHMS74384-supplement-Supplementary_table_10.xlsx-deg_GMP_vs_CMP_up-Unnamed_0; NIHMS74384-supplement-Supplementary_table_10.xlsx-deg_GMP_vs_CMP_up-hgnc_id; NIHMS74384-supplement-Supplementary_table_10.xlsx-deg_GMP_vs_CMP_up-hgnc_symbol
Genes (13): IL6R JCHAIN ELANE SLC2A5 CSGALNACT1 DYRK2 ITM2C ITGAL ACY3 VPREB1 LDLRAD4 CD96 LILRB2

Column: NIHMS74384-supplement-Supplementary_table_10.xlsx-deg_GMP_vs_MEP_up-Unnamed_0; NIHMS74384-supplement-Supplementary_table_10.xlsx-deg_GMP_vs_MEP_up-hgnc_id; NIHMS74384-supplement-Supplementary_table_10.xlsx-deg_GMP_vs_MEP_up-hgnc_symbol
Genes (191): SPINK2 SAT1 ARAP2 RHPN1 MME TCF4 SETBP1 CSGALNACT1 SLC2A5 SIRPA SPNS3 VLDLR ITM2B ADGRG5 CBL PRAM1 ATP2B1 LAT2 CXCR4 LPAR6 RASSF4 CD52 MAP3K8 MCTP1 ZFP36 ELANE MTMR6 PRSS2 JCHAIN RGL4 NPDC1 CHRDL1 HHEX CD99 AKNA CYTH1 HLF CD96 NOG RETREG1 ID2 EGR1 SPTBN1 PTPRE ARHGAP9 H3-3B SYK FLT3 UBE2J1 OAS2 SMIM24 AREG LATS2 CALCOCO2 PRKCB ATP10D SDK2 ADA2 LDLRAD2 ARL4C RNF125 MYO5C TMT1B JAML YPEL5 RFLNB LGALS1 GLIPR1 BCL3 HLA-B PROM1 EMP1 HGF CIMAP3 LDLRAD4 PTPN14 PRTN3 GNA13 BCR RNF149 TNFSF8 CASP1 F13A1 IFITM3 DENND5A BAALC TYROBP TFEC TOB1 RNASE2 PDE4B NKG7 HLA-DMB CD44 JDP2 MZB1 VPREB1 BAHCC1 PIM3 LSP1 HBEGF LRRFIP1 MED13L GBP4 IL3RA PIK3R1 ZYX HAL ADAM28 SCN3A HLA-C DNAI7 CD48 DUSP6 NEGR1 CTSG GBP2 FOSL2 SORL1 GAS7 ZFP36L2 SLC35E1 HLA-A TRIM22 CSF3R IL1RAP SLCO3A1 MYH9 SSH2 PYGL LILRB2 TTC9 CP SMIM3 ATP8B4 KCNE3 HOPX CYRIA NAP1L1 ITM2C CD34 KLF6 SATB1 ERAP2 KDM5B TPM4 GIMAP2 BHLHE40 VSIR RAB31 SPP1 HLX BCL6 IL6R FOS CEACAM4 CYTIP TNFRSF1A MAN1A1 TNFRSF1B CRIP2 EPX PLEKHO1 IRF8 AKAP13 DPYSL3 SYT1 CD74 ST3GAL6 RCSD1 VIM APPL1 DUSP1 ADA PDE1A TNFAIP2 CBX4 IDS RELL1 ANKRD28 MPO SELL CRIM1 ITGAL ACY3 ADGRE5 CASQ1 NCALD NPTX2 JUP GFI1

Column: NIHMS74384-supplement-Supplementary_table_2.xlsx-Sheet1-Supplementary_Table_2
Caption: or NK cells from SGF15/2 in vitro culture expressed appropriate lineage-affiliated genes (Fig. 1d, **Supplementary Table 2**)
Genes (44): CLEC4C ELANE CTSG IKZF1 ACTB CD34 PPIA CD14 MPO CD3E IL3RA LEF1 POU2AF1 BLK SPTB LILRA4 CSF1R FUT4 KIR3DL2 CEBPA CSF3R ITGAM CD79A RAG1 SPI1 NOTCH1 CD2 EPOR EBF1 GAPDH GFI1 LTF ANK1 CD19 PAX5 CX3CR1 TREM1 GATA3 ITGAX HPRT1 NCAM1 KLF1 GATA1 CD1C
